Source: Rummagene, which extracts columns of genes from supplementary tables. Genes are given as human symbols even where the study used another organism, and not in the table's order.

Genes (413): UBL3, FMNL1, CRABP1, FREM1, ALKBH5, CASKIN1, ZNF559-ZNF177, EVPL, TMTC1, MGAT3, FOXRED2, BECN1, MCHR1, SND1, ADCY9, CDK5, WFDC2, RAI1, ENTREP2, WASHC2C, LHX6, PRDM11, ZGLP1, LRRC20, SYT1, BMAL1, DGAT2, KBTBD3, WDR13, TMOD1, ARFIP2, ANKRD2, KIFC2, ASB12, SLC39A6, ZSCAN22, SGSH, TIGD3, MPP2, SPTLC1, MAP1S, NIN, LARP4B, FBH1, LOC122526780, NAPB, NPAS1, DLEU7, KCND1, DLG4, ZNF14, ALG12, ADARB1, CCDC177, FHOD3, ANO1, HYLS1, CAPRIN2, DUOX2, SNX16, TIRAP, CNMD, USP25, CABP1, CDC123, PSMC4, CTSF, CNTNAP2, SLC8A3, RASD2, ATP6V1C1, LIN7A, COL6A1, ST6GALNAC6, M6PR, SMIM10L2A, HSP90B1, ZNF317, PPP1R16B, SLC45A4, ELAVL1, RTN1, VLDLR, PALM, PRNP, IGSF22, RAB9B, USP2, SACS, CRYM, CORO2B, BEGAIN, OLFM1, PARG, TFE3, FBXW5, SLC9A6, DPP6, MEX3B, CACNB3, ZNF556, DDA1, GLYR1, EPOP, TUBG2, ORC6, CWF19L1, STMN2, SEPTIN6, TBCD, SLC2A13, DMWD, EPB41L3, ARHGDIA, RBM12, RAP1GAP2, KCNG1, GLE1, HIPK4, RIC8B, PRMT1, BTRC, PPP1R16A, SMIM45, PTPA, SOX1, SLC35F2, HAP1, LCN15, CIC, TTC39C, NOPCHAP1, ZBTB7A, ABCD2, KLF9, SHC3, PROSER3, ADAMTS8, TSC1, LDAF1, ADAM11, SLC7A1, USP51, LRRC61, CLMP, RNF157, PTPRN2, ESYT1, NAPA, BCL7A, GLB1L2, PPP1R13B, PLD3, JOSD1, PTK2B, ARHGAP36, FXYD7, TMEM132E, PTF1A, SNAP25, GAL, RAB40B, RASGRP1, TMOD2, ENDOV, NUP93, LTBP2, RBP4, CYP2E1, ZNF410, NLGN4X, STK24, CDH24, ELAVL2, VAPA, GNB3, SLC22A17, SLC12A6, GLA, ATP2B1, GART, PSMD7, NFE2L1, KLHL42, FAM3C, TNPO2, RTF1, MYOM2, FAM234B, ZFTA, MYPOP, RNF215, CHGA, SLC35F4, ASB7, IGFBP6, SHH, SAMD10, RTTN, PJA1, HSDL1, ANKRD27, OSBP2, STAC2, STK32C, SPTY2D1, IRS2, ANKLE2, LONP1, ICAM5, BRSK2, CPNE6, DNAJC2, STAU2, RAD23A, MARK2, FKBP11, SNAP29, PKNOX2, CRY2, PRPH, ZNF575, XKR4, PLEKHA1, PKP2, FAM185A, ABCC1, NPTX2, SEC14L6, VPS35, GIT1, FLRT1, ZNF286A, PKD1, CDIP1, APLP2, MAPRE2, CAMK2G, AASDHPPT, ZNF263, TRIP11, NR4A1, NUDT11, SFXN3, XKR7, DNAJA1, AJM1, ZNF778, ELK1, REM2, FBXL20, FAM133B, NDRG3, KCND2, BAG5, KRT18, GATD3, SMIM10L2B, FOSB, PTPN3, RCVRN, NMT1, TCERG1L, TLL2, KCNMA1, TLN2, MCMDC2, PRR19, LHX2, LIN52, RIOX1, CREBL2, TMEM121B, FBXL16, WDR76, RILP, APBA2, ZNF667, PCCA, NRBF2, C17orf75, CBX5, COX11, DNM1, MYO5A, INPP5A, AREL1, SLC17A7, FTSJ1, REX1BD, DET1, PSPC1, MCOLN1, GRIK5, ZNG1F, SPRED3, PCBP3, ZNF567, SLC2A11, CLPTM1, ZDHHC24, FLCN, SYNJ1, KBTBD4, RETREG3, BZW2, ZNF426, GRIN2B, CPLX3, MAP3K10, RABL6, TEF, ZNG1C, RAC3, SLC2A14, RPS6KA5, FAM163B, VAMP1, MPP3, DDRGK1, PNMA2, HEXIM2, FBXL14, SLX9, RRN3, C2CD5, KRIT1, MAPK8IP3, ESYT2, GABRA5, VSTM5, CHRNA2, RNF34, JPH4, RFC5, RTN4RL1, KRABD5, SCAF1, ZFAND5, SYCE1, EGLN2, RPS6KA3, GABRB3, ZFP90, REXO1, ZDHHC22, ZNG1E, LY6E, KLC2, ZNF25, OR2C1, WIF1, SHANK3, GNA11, FBXO10, DYRK1B, PNMA1, TUBA1B, DPAGT1, SHROOM2, RAB15, NALCN, CCNDBP1, MRM3, HS3ST3B1, SERP2, ANKRD42, PRKCB, C11orf71, SORCS1, RGS9, PRSS36, GDPD5, LRRC55, CDH7, MLX, SLC24A2, ZFP1, GABBR2, MACROD2, PTPN20, ABTB3, SLC25A14, METTL15, CHRDL2, ATP6V1B2, SCML2, FBXW9, ZER1, ZNF430, ACLY, HNRNPL, GNAS, FDXACB1, CYP24A1, YWHAB, GGNBP2, NEURL1, ELL, DAAM1, BSCL2, MICAL2, CDH8, HEY1, DBNL, SEH1L, DCTN5, TMPRSS9, CLDN6, DAB2IP, TPX2, AP4S1, LSM14B
Column: elife-70779-fig8-data2.xlsx-Raw_enrichment_results-Unnamed_16
Caption: of the adjusted p-value of each term. See also Figure 8—source data 1 and **Figure 8—source data 2**  Enrichment results of the genes in the consensus module (colored ‘turquoise’)

Genes (417): FRMPD4, ESCO1, SPTAN1, GRAMD1B, MPND, STIP1, ZNF33A, KCNA4, LMBR1, NCAPG2, TSNARE1, INSL3, PRDM4, ATRN, TTC39B, RNASEH2B, TESMIN, CAMK1D, SLC25A17, RHOXF1, NPHS1, TTC9, PANX1, FGF13, CELF4, AASDHPPT, CABIN1, TM9SF2, ZNF286A, PPP1R13B, ARMCX1, DUS1L, CHAF1B, VSTM2B, APBA2, RND1, RIC8A, TDRD12, DEPDC5, EFNB2, GCK, ZKSCAN2, TEX30, FAHD1, SRP54, KLF16, BEAN1, GUCY1A2, WASHC2A, CHP2, UBE2I, C9orf40, CPEB1, CNIH2, C1QTNF4, BMAL1, CPNE6, MYZAP, CDH3, ZMYM3, PGAP3, AQP7, INO80C, G6PC3, PIP5KL1, ABCA3, LHX6, PIP5K1B, THNSL1, GABARAPL1, ZNG1C, ADAD2, MOAP1, HPRT1, PIN1, ARL2BP, PCSK1N, SPTBN2, CHRNA5, AP2A1, KCNMB4, TRIM69, CRK, ATP9A, FMNL1, FBXW5, SLC26A11, ARHGDIG, GOLGA2, OPCML, XKR9, ARF3, CBX5, ZNG1E, AP1G2, AP3M1, DNAL4, ZNF562, DBH, TTC9C, TIGD7, ZSCAN29, PDZD7, FHL1, FGF8, TNPO2, CIPC, NEUROD2, CACNA1C, NCAM2, DUSP8, STT3A, NUDT4, ZNF774, SLC12A5, WNK2, DLG2, FARSA, PIANP, FRMPD1, LGI1, DENND5B, STK26, ITPKA, SYNDIG1L, ZNF585A, TTC9B, CHRNA7, ZNF584, RCOR2, KIRREL3, PNOC, TSPAN13, TPM1, SYT15, MZT1, BFSP1, MORN4, RRP7A, CHGA, EDN3, FAM24B, SPINDOC, SDR16C5, TRIM72, GPR176, B3GAT1, RAB26, SEC14L4, MAP3K14, ZNF57, CPT1C, EIF4ENIF1, B9D2, SLC33A2, PPP2R2D, GLG1, ZNF174, CCDC183, ACBD4, GPHN, LIG3, DRD2, VPS33A, QTGAL, ZNF385C, EIF5AL1, MYPOP, CACNG5, RTL1, MED31, GRIN2D, FOXJ2, TASP1, ADARB1, KIF21A, DPH1, ZNF470, ZNF410, ZNF574, PRMT1, ZNF521, PSMD11, FOXH1, SLC25A32, PHF20, TUBG1, SCAI, LIN7A, NSMCE3, NAPEPLD, MBTPS2, CAPRIN2, CDH22, UBE2Z, WDR44, NR4A3, OPRL1, AJM1, TOM1L2, LRRC4, MAGED4B, PWWP2B, STN1, ACLY, GFRA2, YBX2, DOK5, AKAP5, GABRA5, CCDC120, TMEM63C, SLC2A13, SHANK2, SS18L1, MAPK8IP1, MPHOSPH8, C12orf75, HEY1, TPD52, CCR10, NACC1, UBL3, KIF3B, ING3, DPYSL2, PORCN, ASB6, GABRG3, TMEM200C, FKBP11, WDR37, ARMH4, ATOH7, BCAT1, TUSC1, RBM48, ZNF267, MPP2, ORC6, NPIPA5, GRIN2B, CELF2, VAT1, DDX10, TMEM59L, ADAT1, COPB1, ADAMTS8, MYADML2, ACOT4, CADM1, BLOC1S3, HEXIM1, SPATS2, RELN, DIRAS1, SLC25A45, TMEM191B, ARHGEF7, KAZALD1, CCDC88C, CCDC87, ASMTL, GRIPAP1, MGRN1, CDKL5, PDZD9, TDRP, SPTBN4, OTUD5, NCBP1, KRT86, FBXO27, ARHGAP44, FDX2, REX1BD, ZC4H2, TUBG2, CKS2, TDRD9, NOVA2, FEZF1, PRPH, KNDC1, MAST3, PIP4K2B, MEGF8, H4C16, MLLT3, BTBD10, WNT11, HCCS, OPA3, CAPN12, SPIN2B, GRIK4, CAMSAP3, PROSER3, ERICH6B, RNF157, IFNAR1, KDM2B, RBM23, UNC119B, UBE2O, LY6H, DHRS11, PPP1R1A, XPNPEP1, ARK2N, CDIP1, CHRNA2, DSN1, F7, TVP23B, ZNF317, RBM18, XRCC1, GRIN1, SYCE1, KCNV2, LRRK2, PCNT, BCL2L10, ACYP1, ZFAND5, ATP8A2, ABAT, USP5, MOV10L1, CSDC2, ADSL, VPS50, CTXN2, MAP3K10, CPNE7, RNF41, SPRYD3, SOHLH1, ABTB3, SIX4, WSB2, CAMKK1, SLC35C1, RALYL, TMEM145, LRRC37B, BBC3, FAM234B, TRIM9, SLC2A6, EID3, MED9, HDIP1, BICDL2, PSMC4, CACNG4, ARPP19, NEU3, ZDHHC13, CSMD1, ECPAS, TIMM10B, FZR1, UBE2L3, ZNF426, NAPG, SPOCK2, AGAP3, HTR5A, ZNF335, IPO4, EEF2K, BAIAP2, PTPRT, ENTPD6, CUL1, DDX25, ULK3, TM9SF4, PCBP3, BRI3BP, RTN4RL1, CFAP410, TRIP11, FLCN, SKA3, TBC1D13, NETO1, SCAF1, TMEM130, ZNF682, SLC23A2, C2CD2L, PPFIA2, CACNG2, ANKRD54, RETREG3, RTN4RL2, SMIM10L2A, KLHL26, PTPN5, SLC8A3, PYDC1, LPCAT4, NPIPA9, TM9SF3, LTBP2, HLF, UBE2W, DCUN1D2, UBE2L5, MLLT1, SYT15B, MISP, PTHLH
Column: elife-70779-fig8-data2.xlsx-Raw_enrichment_results-Unnamed_17
Caption: of the adjusted p-value of each term. See also Figure 8—source data 1 and **Figure 8—source data 2**  Enrichment results of the genes in the consensus module (colored ‘turquoise’)

Genes (419): NGB, ZNF835, TTLL1, ZXDB, MGRN1, KRTAP5-1, ARL4D, AACS, TRIP11, HRH3, PPP1R16A, RIMS2, PSMD12, SLC25A23, CASD1, GNB5, IL17RA, WDR74, ARK2N, HAPSTR1, FASN, KIF3B, PI4K2A, ASB16, BAIAP2L2, CENPV, CDH24, PIP5K1B, SLC25A25, DENND5B, GLRA2, LRRC37A, ENTREP2, SUMO3, RHOF, KCNH2, PCCA, TMEM121B, TAOK3, FAAP24, GVQW3, DUT, EPB41L3, CARM1, HS3ST4, PKP3, EIF2S1, TLE6, INSM2, IGHMBP2, CRY2, HSPA5, ERICH1, SIM2, FBXO16, EXOSC3, ORC5, UBE2L5, SACK1G, RABL6, ZNF786, CMTM4, CARNMT1, GNG7, SYT12, IDS, COL6A1, B9D2, ZW10, NALF1, MSL3, OTUD7A, USP20, GRIN2B, FBXW5, ADAM21, WNT10B, AP3B2, NANS, ENDOV, ZDHHC22, CIPC, PTMS, EEF2K, NUAK1, TTC9B, FBXO27, ELK3, SOX1, PMPCB, HEXIM1, ESYT2, ZNF132, ZNF658, TNK1, MICU1, TRUB2, TUBG1, LSM14B, ABCD2, CNTNAP1, CALM3, ME3, ATP1A3, EN2, ZNF780A, CALR, TUBGCP2, PLAA, VPS26B, SCYL1, PPEF1, MANSC1, PDE4A, DGCR6, LMO7, CCNE1, RBM18, KCNK4, SESN3, NPM2, PRPSAP1, JPH4, GID4, HERC1, DACT1, PRR36, HTR2A, ZNF575, SRSF6, YWHAH, HINFP, SLC35G1, CA13, INPP5A, PSPC1, ASAH2B, TMEM185A, CAMKK2, AQP3, IGFBP6, SREBF2, H4C16, PTPRR, CDH2, PRRT4, SORL1, GRIA3, FSCN2, PABPC1L2A, APBA1, ZFP1, MAN1B1, STRBP, CEP170B, HDIP1, FAM161B, ARF3, STX17, HSPH1, RORA, SGSM2, ASPDH, PDE1B, ZNF503, UNC45A, DENR, CLP1, DISP2, NOPCHAP1, RNF208, INTS6, CRTC1, ZNF626, GAS6, SLC66A2, TMEM70, LTK, WSCD2, RAD51D, ESRRB, CADPS2, VPS35, HEXIM2, SMURF1, ABCF2, ARHGAP20, MXRA7, TXNDC16, CCDC120, LTBP2, CASKIN1, MAP3K14, ZPR1, PGAP6, FKBP4, SLC35E4, LGMN, GPR158, RAPGEFL1, UNKL, PYCR3, NUDT10, FGF13, PIN1, KRTAP5-8, BECN1, MEIS3, UBXN6, CBLN4, ADCYAP1, CHRNA3, ZNF385C, CCDC91, IQSEC3, ADISSP, FAM156A, LOC102724594, PNMA1, KCNB1, C17orf100, DCUN1D2, UPF2, SMNDC1, OTUB1, PTPRM, EPB41L1, POLR3E, THOP1, PTPN20, CDC50B, OR2C1, PAK1, CNTN1, PABIR2, STMN4, RTN4RL2, PGAP3, SLC32A1, SLC10A5, PIK3R2, SLC39A6, GABRG3, KCNT1, SLIT1, GPRASP1, MIP, PLD3, MARK4, CORO1C, ZNF843, CSTF1, KLHL9, EFNB2, SLC25A16, RMC1, CCNF, TMEM179, KIF23, PTGR3, MEAK7, TM7SF3, SLC6A15, ZNF263, ADGRB1, DPYSL4, CENPN, PALM3, MARK2, KRT8, SLX4, PANX2, CACNG1, CADM1, DGKZ, SHROOM2, PIM2, CCDC25, MOAP1, PRKCB, SEC23B, ZNF570, ACOT9, DNAJC25, CDK5R1, WNT16, PSMD13, MEIOB, CCR10, HDAC9, MAP3K9, LASP1, LRFN1, LTBP4, CKMT1B, ALOX15, SULF2, ZNF473, PYDC1, PFKP, ADAMTSL2, KCNH3, CRHR1, TIAM1, MRM1, SULT2B1, PIP5K1C, APLP2, HDAC5, BTBD10, SPATS2, EYA1, PRMT1, GJD2, RANGAP1, HDHD2, BTRC, SLK, APBA2, ZNF33B, MAPK1, ZER1, PTPRO, KLHL26, FAM133B, UBR7, LRRC14, XIAP, GUCY1A2, BMERB1, HSP90AA1, ARL14EP, ELAC2, FAM219B, NPM3, C9orf40, IFT38, BICD1, FARSA, DUOX2, CHTF8, SCN3B, KCTD17, COPB1, PENK, C20orf203, PGBD4, CBX6, DNAJC28, MEGF8, MACROD2, SLC1A1, PYGB, ZNF426, TPBGL, EBP, ZNF285, MCPH1, IMPA1, ZNF215, CDK8, DEDD2, PCBP3, SFXN3, PSTK, SPTB, KITLG, SLC43A2, TRAPPC2, ATF5, RNF41, RPTOR, KISS1R, NETO2, SHFL, SLN, NOVA2, SGSM1, KIRREL2, ATP6V0A1, SPTLC1, MMD, TMEM59L, WDR5, SLC25A17, FAM120A, BMP2, ENO2, MSC, SPATA2L, GLYR1, CAMK2B, NELL1, DOLK, OPCML, SIRT3, UBE3C, HYLS1, PHOSPHO1, DEPDC5, LRRK2, RPUSD4, CALCA, ANXA11, MAPK8, RAB3A, NOTUM, HS6ST2, FGF9, CCDC3, RHOT1, MNT, GMPR2, ZMYM3, M6PR, CX3CL1, SNAPC3, B4GAT1, GNAL
Column: elife-70779-fig8-data2.xlsx-Raw_enrichment_results-Unnamed_18
Caption: of the adjusted p-value of each term. See also Figure 8—source data 1 and **Figure 8—source data 2**  Enrichment results of the genes in the consensus module (colored ‘turquoise’)

Genes (422): RCOR2, MNT, BORCS5, CDHR1, IFITM10, TMEM196, DGCR2, GLYR1, GNG10, DUSP5, NPAS4, PSMD13, RAE1, CHPF2, CLP1, PITRM1, SART3, ABCB9, CHAMP1, ST8SIA5, VPS26B, GPX2, CRTC1, CNTN5, AJM1, PEG10, C11orf71, ST13, ANKRD29, HLCS, FAM163B, ZNF174, TLE5, DCAF10, SENP8, RNF208, INSM1, ERCC6, IRF2BPL, TDRP, TM9SF4, ADARB1, ACACA, ZNF830, MYCBP2, DDN, ZNF623, RASGRF1, CHGA, TRAF3, SLC7A8, RAD23A, SAFB, TOM1, CSNK1D, P2RX5, KIAA0513, FOXD4, SIPA1L3, RAB11FIP3, ZNF843, CHIC1, JMJD6, IMPDH1, ZNF169, NSMCE3, INSC, RAB22A, WIPF2, KCNC3, CALY, DUS1L, KCNH3, TBC1D24, LRRK2, ATG9B, MIEF2, POLR3A, KNDC1, ZNF416, PRPF40B, PNMA8C, BMS1, SBF1, FGF17, GID8, PPM1F, LRRC56, PDE4C, NLGN2, TBC1D13, FGF8, YIPF2, SPIRE2, ADAMTS8, ZDHHC5, MSL3, LRP12, C11orf68, ECD, CRHR1, PLD3, GNA11, TMTC1, VAT1, AQP11, SEPTIN3, OTUD5, PRSS3, COQ6, ZWINT, VPS50, NUMBL, DHRS2, UBASH3B, GSTO2, HRH3, SELENOV, SNX32, MAP3K14, PKP3, MTHFD1, TMEM184B, CAPN5, DRG2, CALCOCO1, LPIN2, BCL7A, KLHL35, SRPRA, AMN1, MYO5A, PTGIS, RPP25, CYP2C8, GRM8, NUDT11, CHORDC1, ERC1, B4GALT5, ABCG4, PTGES3L, DLG4, EIF2S3, TMEM229B, CCNP, LHFPL3, ENTREP2, CDC25B, NOG, ICAM5, CCNDBP1, ARHGDIA, NXPH3, DLGAP4, DESI1, RIC8B, METTL22, VAT1L, POLR3E, STAU2, IRS2, TGM1, LDOC1, FBXO33, ADCY9, SLC29A2, PTGES2, NBEA, OSBP2, GRIK5, PCSK2, DNAJB6, DACT3, DYM, JAG2, CDKN2A, DDX21, REXO5, AFG2B, CHMP1B, YWHAH, SNAPC2, PRKACA, CIAPIN1, RPTOR, SYT15B, ESRRB, INVS, GPRASP2, MAN1B1, TMX4, FDX2, KDM2B, SCN4B, NRIP1, DCUN1D2, PRC1, ZNG1C, NOMO3, PNOC, AMER1, STK32C, ZNF286A, SUDS3, CPT1C, SLC25A42, DDX25, KAZALD1, MLST8, CBARP, BPNT2, COPB1, FAABTP, ARK2N, C12orf75, UBR7, DNAJC2, ANGPTL6, RTN2, DNMT3B, LGMN, RS1, SYNGR3, SLC8A2, CENPP, MSC, ZPR1, GAD2, HOMER2, SMARCD3, PLEKHA5, TUB, NMRK1, MAMDC2, ZNF410, DCAF4, AP2B1, SPPL2C, P3H3, TMUB2, KITLG, CAMSAP1, MRPL42, GLTPD2, TOMM40, HSFX1, CDK17, H4C16, SLC33A2, SIK2, KRT18, ITFG2, H2AJ, ZNF714, SNN, WASF3, CNTN1, NALCN, HOMER3, ELMOD1, CHRM4, CYSRT1, PPHLN1, RPRML, GLS2, CALM3, RNF6, PSMD3, DAAM1, TMEM185A, GART, SMARCA1, TPM1, TIMM50, ZNF425, POLR2E, BAIAP2, GABARAPL1, SYNE4, TMPRSS6, GRK2, DGKZ, CARMIL3, DLGAP2, GALR1, CA7, KPNA2, PEX26, HPRT1, SLX4, RILP, ZNF529, DENND1A, MED6, ZFAND1, SLC5A2, MIEF1, ALKBH5, MPP3, TRAP1, TRIM35, TJP3, ZDHHC22, TTLL12, CACNB1, ZKSCAN2, ATP6V0A1, CNTNAP1, STIP1, AVPI1, FAM3C, SLC10A5, SEC61A2, GPR107, KLHL42, MEGF8, PRAG1, STRBP, SH3GL2, SLC27A4, HEXIM2, DLEU7, ASPDH, L3MBTL1, TSPYL2, SHH, UNC79, WWP1, NUDCD3, DNAJC24, UBE2O, ALKBH1, MEIS2, LIG4, COL5A1, KDM8, HIPK4, AP1S2, CCDC144A, PDCD7, MAPKAP1, ANO5, XRCC1, GRK3, PLPP6, FRAT1, TUBG2, RTL8C, NGB, OPTN, CKMT1A, MIS18A, TSHZ3, ATP1A3, RBFA, DNAJA1, CHRM1, TMEM121B, WDR13, ARMH3, HSPH1, GLT1D1, PHLDB3, WDR45, TPCN2, RAB12, C17orf75, FZD3, SLC27A2, DCAF12L2, UBE3B, TMEM272, CHRNA7, PDHA1, N4BP1, MAPK8IP3, SCAF1, SPATC1L, SYAP1, ACTR5, ATP8A2, NRGN, ESYT1, RNF112, JPH1, PIN1, ATXN7L3, ARL4D, ARC, KRTAP5-9, CATSPERZ, ZNF324B, ORC6, PTCD1, PKP2, ZNF610, NETO2, GPATCH1, ZNF554, PABIR1, CALCA, CDH13, CHST15, B4GALT6, CLSTN3, CDR2, GPR137C, CACNG3, CORO2A, CDKN2D, ANKRD13D, NEXMIF, LPCAT4, THYN1, C11orf87, SPATA2, BAHD1, PTPA, ANKRD52, UTP4, FANCF
Column: elife-70779-fig8-data2.xlsx-Raw_enrichment_results-Unnamed_19
Caption: of the adjusted p-value of each term. See also Figure 8—source data 1 and **Figure 8—source data 2**  Enrichment results of the genes in the consensus module (colored ‘turquoise’)

Genes (415): MAGIX, CSNK1D, CCSER2, HSPA14, ESRRA, DNM1, GAS6, FOXRED2, CHRNA4, ICAM5, TTC8, SUGP2, ZPR1, ZNF484, MAPT, ASB2, TMTC1, PAK1, PCBP3, PPP1R16B, GSG1L, USP31, NOP9, BTBD1, TMED8, PUS7L, CHGA, RNF121, ANKRD26, NOL6, LMNTD2, VAPB, CIPC, CBLN1, BTBD6, OAT, EXTL3, SLC25A42, AMBRA1, LIN52, ASB6, TRHDE, TUSC1, CARMIL3, WBP11, M6PR, URB1, MIEF2, TXNDC11, LRRC4B, TMEM186, METTL22, CDKN1B, LY6K, PLD3, ACLY, ADGRL1, CNTN1, NTHL1, FAM110B, RHOF, RETREG3, OLFM1, RBBP7, CS, LHX2, LMBR1, ARSG, TTC19, PHLDA2, TTC9, ZDHHC5, POLR2C, YBX2, CHRM4, TFAM, NPM3, DNAL4, HERC1, LTBP4, GPR12, RAB22A, SPRYD3, SCML2, ATP7B, FRMPD4, SV2B, PITPNM2, RFPL2, PKNOX2, DGKE, OTUB1, ZNF267, ALDH1B1, FMNL1, AKAP10, SNX16, RANGAP1, ADAMTS5, KPNB1, TDRD12, MATK, CYSRT1, POLR2A, APBA1, GNPNAT1, RHEBL1, KIF21A, B4GALT5, CIT, OBI1, GLB1L3, MYADML2, OGDHL, PITPNM1, BCR, PELI3, DRG1, SVIP, NPAS4, ZNF597, ADNP, BTRC, RNASEH2B, NDRG3, PLD6, FBXW5, THY1, GNA11, MANSC1, GDAP1, DMTN, MEIOC, TCF20, UGCG, ALKBH5, UNC79, WNT5B, ZFYVE27, PGK1, PTPRN2, PWWP2B, DENND1A, RNF6, AKR1E2, OGDH, FDXACB1, IRGQ, PDZD4, SND1, C11orf87, GID8, INSM1, DYRK1B, PABIR2, EFNA2, ARHGEF7, MPPED1, CILP, SSBP4, ZFAND5, MAB21L1, GABBR2, RBM20, PRIM1, H2AJ, TTC39C, GSE1, MPPE1, PDE4A, DNAJC9, RAB40C, VSTM2B, GABRQ, FGD1, CRYM, LRFN5, TRPC6, MPZL3, APAF1, TMEFF1, BORCS8, HDHD2, CDK8, UBE3B, TMEM250, OSGIN2, PANK2, TLE6, NLE1, C2CD4C, JHY, FSCN2, ELAVL1, EGLN2, ADCY9, ZNF324, HPS6, CMAS, WNT11, TUBA8, RABGGTA, DACT3, ZIK1, PSMD11, B3GLCT, ABTB3, SEZ6L, CDON, HS3ST4, PTK2B, KBTBD11, PLCB1, MPP3, LONP1, SPTAN1, CLPTM1, DUSP14, TCF25, MYZAP, RASL10B, SCAMP5, TMEM121B, SPRED1, PANX1, NACC1, KCNJ11, VPS33A, CAMKK1, FXYD2, ZBTB25, KPTN, HDIP1, TUBB4B, PRPH, SYP, KCNK4, BICD1, MTCL1, TMEM229B, MAGED4B, TRIM69, RTN4RL1, RAP1GAP2, RET, PPP1R3E, ATXN7L3, TERF2, SMIM10L2B, CASD1, OTUB2, JKAMP, RRAD, LPCAT4, TRAP1, STAU2, NOVA2, DLG3, ZFAND1, TOX2, MSL1, BECN1, SPRN, MGAT5B, CCDC126, FEZF1, KCNN4, TMEM132D, SLC38A8, GLE1, PTGES3L, RALBP1, ZNF829, UBE2R2, ARHGAP36, TIMM29, ACAD8, FBXL20, MAPK8, CTIF, SLC30A4, LRRC56, ARG2, OSTF1, SRPK2, FGF14, ZFP91, NTN4, REXO1, SLC66A2, TTC3, PIP4P1, AP4M1, ZNF574, SMARCA2, ITFG1, CARM1, AMN, ALKBH6, ANKRD13D, PIP5K1B, LENG9, TUBGCP2, SORCS3, CBX5, PDK3, FAIM2, RNPS1, GARIN5A, CA12, RIC3, CALCA, CACNA1I, DENND5B, SHANK3, PDPK1, ALG8, EIF5AL1, BBC3, METTL2B, PBX3, ARHGDIA, MYO5B, SPOP, RACGAP1, ERCC6L2, C11orf68, CELF6, AHSA1, FOXK2, NCS1, CATSPERG, ATF5, SMARCA1, DOP1B, CLTCL1, TLL2, ZNF398, SHFL, TSGA10IP, SPINDOC, CDR2, ARNT2, SYNDIG1, CPNE6, CELF5, SIK2, ERICH1, FZD3, SLC5A2, FOXRED1, ZNF707, DBH, ASXL3, RRAGA, SHF, KIFBP, BLTP3B, ANO1, CDK5, PPHLN1, GOLGA8H, ZFYVE1, FRAT2, ATRX, FAM161B, CNFN, NCR3LG1, REX1BD, SH3KBP1, ARL17A, PCSK1N, RUNDC1, MEIS2, OPCML, GABPB1, KLHL34, CTXN1, SREBF2, RPUSD2, IDS, PNMA8B, NUAK1, TVP23B, IL17RA, LSM12, SSTR3, GIT2, RNF41, DNMT3B, IRF2BPL, CD274, OXR1, UBE2W, PPP1R9A, NUDT14, NRIP2, CORO7, DOLK, SMARCD3, PRKAG2, NECAB3, LRRC14, PRMT1, GRIN1, MINK1, CDC123, RELN, WDR88, TMEM200C, TCP11L1, GPRASP3, MFHAS1, USP5, NECAB2
Column: elife-70779-fig8-data2.xlsx-Raw_enrichment_results-Unnamed_20
Caption: of the adjusted p-value of each term. See also Figure 8—source data 1 and **Figure 8—source data 2**  Enrichment results of the genes in the consensus module (colored ‘turquoise’)

Genes (417): ZNF219, ARG2, ABCA3, COQ6, PPP3CB, SIX4, NOB1, COG1, SPATS2, EXTL3, TLE5, RDH13, TTC36, DSN1, PACSIN2, DPP3, TMEM191B, PTPA, PPP5C, SLC9A6, ZNF575, FAM117A, METTL15, ACOT9, NECAB3, ZNF521, WNT3, CCDC62, WNK2, SYNJ1, DUSP4, IGFBP6, NAB2, USP51, MYOM2, SORCS1, WASF3, ZNF385C, NKPD1, SEPTIN3, AKAP8, FDX2, REXO1, YWHAB, GPN3, MARK2, ZNF473, PNPLA5, HSPA8, TUBG1, STRN4, ZNF267, KCTD17, ZNF317, GGT7, RAB12, COL6A1, PIP5K1C, CORO7, TMEM70, RASSF7, ZER1, ZNF529, MEIS3, RIOX1, CALY, LETMD1, GOLGA2, PRR14L, AKAP1, STK31, SUPT16H, KCNJ11, SLC35F4, RAB40B, CCDC6, TEX29, SOHLH1, OTUB2, DYM, AP2A1, TVP23B, OTUD7A, EPOP, SORD, VPS26B, LAMP5, NECAB1, ARIH1, SYNDIG1L, MBD1, RASGEF1A, SEC16A, MAP3K9, GPATCH1, PHKB, INIP, NMT2, DCAF11, CIPC, DYNC1I1, TMEM121B, PRPS2, NBR1, PRSS55, INPP5A, LURAP1L, RACGAP1, CDIP1, SENP3, BORCS5, NAPG, B9D2, BCL7A, INTS6, RERG, TAF6, MOAP1, RNF208, GRIN2B, AFG3L2, MAP7D2, PGS1, BICDL1, MAPRE2, CBX7, ENO2, HK1, ZC3H7A, ATG13, CA13, ESRRA, NEURL4, USP35, VAPA, NR4A3, YIPF2, DMXL2, NOTUM, ZBTB45, EIF1AD, MDGA2, G6PC3, ATP2A3, MAP1LC3A, SCAI, DLGAP2, SULT1A2, C9orf40, STMN2, TMEM145, CRYGN, SLITRK5, GJD2, ANKS1B, TMEM117, NHS, CHRNA2, GPR83, KLF16, MAPT, ORC5, ASMTL, SFTPA2, ADNP, SOHLH2, HAPLN4, GSG1L, PRICKLE1, ELFN2, CEMIP, IFT38, KCNC2, CCT8, ATP2A2, C19orf12, TTC12, COPS2, BIRC2, BBIP1, MAP2K1, ARHGDIA, GNAS, RASL11A, ZSWIM9, PSMC1, FBXO22, AMDHD1, KATNB1, PPP1CA, ATP1A3, CALML3, CHRNA7, PUS7, CDK8, BTBD6, UBAP2, TUBB3, CSNK1G1, ZG16B, MAN1B1, MOCS3, ZNF367, TAB3, SEPTIN5, MLLT1, RPRML, ELAVL1, HYLS1, ZNF585A, GLB1L3, RNF24, TSPAN9, MYO5B, ARMH3, FBXL14, NPIPA7, KCTD2, PRKCB, GCHFR, CHRNA4, SULT1A1, FBXO31, KCNA4, RALGPS1, LYPD5, ASPDH, EEF2, SPRED1, GABRQ, ASPHD2, MASTL, UBE2R2, TMEM59L, RUNDC3A, HMCN2, CABIN1, C17orf107, LHX2, PABIR1, TOP1, NYNRIN, MFSD12, RPS6KA4, KLHL33, TOR1A, LSM14B, ST8SIA1, SMARCA4, ZNG1F, VLDLR, GARIN1B, FXYD2, ARHGAP20, ADPRHL1, NCAPG2, TM6SF1, FXYD6, PKD1, DHRS11, ZNF777, SYP, ZNF546, RSPO2, MAMDC2, PSMC4, TEX30, UBE3C, TUNAR, CALM3, FBXO3, AQP11, NONO, SACK1G, MBTPS1, HS3ST2, LYSMD4, KLLN, SACK1H, SPTB, GRIK4, LMO1, ACY3, CARS1, DUT, SGSM2, PRPF19, ZC3H7B, BICD1, ACTR6, LRP3, PYGB, FRY, HSPA14, WDR24, ZNF530, ALDH1A2, PARG, ZNF223, PIM2, GABARAPL1, ADAM11, SLC2A13, DNM1L, PRKACA, PLAA, ACTN1, SAMD15, TMEM132E, GSE1, CBX8, LRRC4, NSDHL, CYP2E1, NKX1-2, TUBA1B, RPUSD4, PDE1B, CADPS2, PPRC1, P2RX5, CIC, RUNDC1, JPH4, RAPGEFL1, SP6, CRIP2, TMEM63C, MAFG, NOP9, DYRK1A, TOMM40, GLB1L2, SMIM10L2A, ENTPD6, SLC25A42, GVQW3, SLC9A5, PDE2A, WBP11, CENPV, PLPPR1, PELI3, PRDM4, PGBDF, NUDT18, KCNQ2, GPC3, GALC, FDXACB1, PALM3, SIM2, RALYL, HEATR3, ADSL, ERCC6, MED9, DUSP3, DNASE1L1, THEM6, FOXD4, KLHL26, SFRP5, RRP12, PEG10, CARM1, MLLT3, USP22, NSF, AMN1, RIMBP2, AMBRA1, GGN, TUBB4B, CDKL5, RASGRP1, ALG11, GNB1L, RPS6KA6, ZFP91, GALNT11, RFK, STIP1, SHC2, PMM2, LMNTD2, EEF2K, VPS35, ZMIZ2, SYT3, OCRL, ZNF711, ADNP2, MTRFR, UBXN2B, UBE2W, WDR5, GPR173, SPTAN1, ABCC8, ANKRD52, USP7, RIC8B, TRMT61A, CACNA1F, MPP2, LTBP4, PTGES3, SYN3, NSMF, FGF8, TIRAP, PTGES3L, AGAP3, ITFG1, GSPT2, TM9SF3
Column: elife-70779-fig8-data2.xlsx-Raw_enrichment_results-Unnamed_21
Caption: of the adjusted p-value of each term. See also Figure 8—source data 1 and **Figure 8—source data 2**  Enrichment results of the genes in the consensus module (colored ‘turquoise’)

Genes (419): DNAJA1, PIF1, KCNK4, DNAJA4, ADAMTS10, EPS8L2, TOM1L2, TBC1D10C, MBD1, HSD11B2, PRIM1, TEDC1, ABCF2, SHANK1, ZFAND5, PCNT, BBS4, RUNX1T1, UBR7, GOLGA7B, LYSMD2, ITGA3, VAT1, KLK7, PAK1, ORC6, SLC27A2, C16orf95, DNAJC28, ZNF830, IPO4, SLC38A6, SLC25A15, PSMC1, GPR12, GEMIN7, RTL5, EDN3, HABP4, WWP1, HDAC5, GCNT1, WAC, GRIN3A, YARS2, CDK17, TMEM132A, PDXP, HAPSTR1, WASHC2A, TRUB2, SLIT1, SLC23A2, DCT, CACNG3, NBR1, KCND1, RDH12, SEPTIN5, SPATS2, KLHDC2, PPP1R12C, JPT1, DNM1L, GARIN5A, THYN1, TOX3, TIMP2, CREBL2, DEF8, TENM4, FOCAD, RASSF7, PDCD7, SFTPD, CCNE1, ASS1, DIPK1B, YJEFN3, PNPLA3, ZDHHC21, SHROOM2, PDHX, PRDM15, RORA, ASB16, LANCL3, NIPA2, ZNF365, PNPLA7, SRPRA, SHC2, NAGPA, SLC25A17, ZNF711, MADCAM1, TDP1, PNMA3, B3GAT1, DIAPH2, RIC8A, C14orf132, WFDC2, HLCS, SLC39A6, DACT1, G6PD, USP20, SULT1A1, CCNF, DDX24, TP53TG3D, FAM171A1, KRT17, GGNBP2, DPP3, CARMIL3, SPRN, PIWIL4, CACNA1C, PPP1R1A, KCTD1, B9D2, PRMT8, KCNT1, KBTBD11, NRXN2, DCUN1D2, RAI2, ATP9A, PTPRT, RAB15, MEI1, GALR3, NGB, GNA11, OTUB1, JPH1, AGAP4, HSPA5, RAB35, KCTD14, PRKAG2, MAP1LC3A, ADAM12, ABTB3, SBK1, NAPG, MINDY3, PRRT4, ZNF569, RHOV, SLC25A23, ABCB9, RBP5, CORO1C, DUOX2, PAK5, TBC1D13, APBA1, YIPF2, EIF2S3, CSRNP2, PNMA8A, TTC12, OPN1SW, CNTN1, KCNV2, RNF208, ARVCF, GRIN2D, CBLN1, HTR7, PYGB, ZSCAN2, USB1, MYO5B, MIS18A, CBLN4, NPIPA9, CEP76, CLMP, KCNQ2, TOP1, PIP4P1, LRRC37A, HPRT1, SOX1, EFNB2, GAL, UBAP2, RPRML, RAB3D, RSL1D1, B3GNT4, MGAT3, FXYD7, MATK, PIP5K1C, FXR2, CSNK1D, FAM120A, ANO4, PHKB, NRSN2, CSMD1, FBXL16, LYPD5, UBAP1, MAP3K10, ZDHHC24, FGF13, COL5A1, LYNX1, CRTC1, TANGO2, TMEM74, PEX26, XKR7, RAB9B, PHYHIP, HEY1, STIM1, SIPA1L3, GRIA4, CCDC144A, NFE2L1, MTMR9, WIPF2, TMEM272, SENP3, HEXIM2, PTPRO, SCN4B, ZNF559-ZNF177, LSM12, PLEKHA5, SIK2, RBBP7, EIF2S3B, CBX4, KLHL26, NOLC1, KCNH3, ELFN2, SLC8A2, FZR1, ZNF746, PPP1R9A, RCN1, GALNT16, TRAP1, LRRC10B, EPX, HPS6, PRKACA, DUSP4, SIPA1L1, ZBTB7A, RAB26, RASGRP1, ASIC1, ABCC8, PGP, CNKSR2, UBQLN2, SACK1G, RAB2B, CALM1, USP31, TUBGCP2, CARNMT1, STX17, TIMM29, DACT3, ZDHHC22, NPM3, MEIS3, PACSIN2, CHRM5, SDCBP, DEDD2, ANKRD16, KIRREL3, CKAP2, TMEM25, LHFPL3, GSS, TOR1A, RUNDC1, ESYT2, PURB, SHOC2, TMEM70, NOS2, QTGAL, NSMF, ARHGEF17, WASF3, PRUNE2, ZER1, OGDHL, UTP14A, TMEM117, SKA1, LASP1, EEF1A2, B9D1, KL, FLYWCH1, MARK4, CHRNA7, CERS3, ST6GALNAC6, FSIP1, CS, MPP3, COPS2, PSMD7, RALBP1, NOVA1, FMN1, NPY, SYT1, EXOSC1, PUS1, PDHA1, DEPDC5, GGT7, ZWILCH, HNRNPL, WIZ, PRKAR2B, GSR, MPPE1, ATP6V0A1, MNT, TACR2, ARL14EP, SERGEF, PAFAH1B3, EIF3C, CA13, ADORA2A, MRM1, LIN52, CALCOCO1, CLTCL1, KCNG1, CCDC25, RERG, CAMK2G, KLF16, MYADML2, SLC9A6, PPP1R3F, GMPR2, CSTPP1, BAG5, DDX25, DNAJB6, NXPH4, GRM8, TRIM66, LNX2, TBCEL, CDIN1, HSDL1, ACOT4, TRAPPC14, AKAP8, SS18L1, CKAP5, TSPYL2, N4BP1, MEX3B, NYNRIN, WDR88, ZNF154, NCAN, ZFP37, CARM1, C11orf71, DUS1L, MAFG, MEGF8, UBE2G1, C2CD5, CDIP1, FAM216A, POLR3E, XBP1, RAB37, CYSRT1, ZNF222, G6PC3, CILP2, SLC38A1, MEIOC, ZNF526, GSK3A, ZNF285, CAMKK1, JPH3, XRCC2, KPNB1, SMARCA2, TBCD, GAL3ST3, XPNPEP1, MCAT, GRINA, AKAP10, DLX5, AREL1, SBNO1, CAMTA2, KCNC3, PARPBP
Column: elife-70779-fig8-data2.xlsx-Raw_enrichment_results-Unnamed_22
Caption: of the adjusted p-value of each term. See also Figure 8—source data 1 and **Figure 8—source data 2**  Enrichment results of the genes in the consensus module (colored ‘turquoise’)

Genes (418): SPDYE3, ARCN1, FMNL1, EARS2, IDS, SMIM18, HCN2, PRPF40B, FMN1, GPR19, INSYN2A, PLD3, GALR2, NELL2, KCNJ14, ESRRB, AMIGO2, ADPRHL1, GART, EPS15L1, DCAF11, WSCD2, ADAD2, CLSTN3, ZNF74, SLC12A6, C2CD5, TUBGCP5, FOXRED1, SPNS2, GRAMD1B, USP20, LRRC4B, CASKIN1, TMEM121B, MADD, WIZ, RASGRP2, RNMT, MAPKAP1, ELAVL3, NRIP3, CHPF2, GNAL, KLK10, MGRN1, TSPOAP1, SF3B2, CBX5, TUBB4B, PPHLN1, ZNF426, IMPDH1, GPR176, GNAO1, CYSRT1, TIMM8A, TMED8, CCM2, MPP2, ZNF69, PARP11, SMARCA4, CHRNA5, N4BP1, CCDC136, MMP15, C1QL3, PRDM12, ARID3C, TP53AIP1, GSK3A, RETREG3, NBR1, ACTR6, CHAC1, CDC50B, DNMT3B, KREMEN2, PRUNE2, GATD1, DEAF1, PABPC1L2A, CIC, VPS13A, SYNDIG1L, TTLL12, PNMA6A, LSM14B, TBC1D16, R3HDM2, TMOD1, ATP9A, MEIS2, ASB2, GSPT1, PPP1R37, CSMD1, PIWIL2, AURKA, IGF1, CDH2, ADSL, KLK5, ZDHHC24, DDX55, ST8SIA3, SULT1A4, ANXA11, GGT7, DAAM1, SPIN2B, CABP1, TIMM29, NAB2, SPMIP4, VSTM2B, BSPRY, PHLDB3, MSL3, METTL22, FZR1, TUBA8, ZNG1E, CRB3, URB1, TRPC6, EEF1A2, FOXK2, LIG3, STIP1, GNB1L, ATF7IP2, ZNF248, INVS, ASPDH, CHRM5, GPRIN2, TTC39B, IKBKG, EEF2, IGHMBP2, ACTR3B, DTWD1, POU6F1, ZFP1, SYT7, TRIB3, RGS6, CNNM1, THRSP, ACP2, AKAP10, GMPR2, LCN15, ARL17A, VPS35, KCNIP2, MAPK6, KCNH3, GALNT11, HS6ST3, NDUFAF5, MCPH1, NSMAF, LRRK2, NUDCD1, RBM23, LRP3, JPH1, PITPNM3, DYNC1I1, GSKIP, DPF1, ACAD8, EGR2, FBXO27, TSHZ3, LDHC, DENR, TCP11L1, CIBAR1, ASB7, PDK3, YARS2, PARVB, PKP2, PIP5KL1, MMP24, ATL1, FAM168A, MTRFR, STMN3, SH3KBP1, ZNF592, SLC37A1, ACTN1, VWCE, TANGO2, KPNB1, RRM1, EFNB3, REPS2, HOMER3, NETO2, RASL11A, KLHL34, DBNDD1, MTRF1, DKK1, YIPF2, GCAT, LY6E, AQP7, PRH1, CYP2E1, VLDLR, PITPNM1, SREBF2, NALF1, USP27X, ANKRD54, CTSF, UBAP1, NPAS1, SHF, COG5, MRPL10, OSGIN2, CDON, FASN, XK, KLF9, RBFOX3, MPPED2, KCTD14, CARNMT1, CBLN1, KIF11, DLG2, EVPL, DHRS11, RAP1GAP2, VMA12, CYP24A1, FAM241B, WWP1, TTC7B, TM6SF2, CAMSAP1, GPR107, KCNJ12, PLXDC1, EFL1, MPND, PPTC7, DYRK1A, TDRP, EPB41L3, PBX4, KCNC1, PPRC1, GINS1, TPM1, GNG13, ATXN7L3, HROB, FBH1, NAPG, SIRT3, GID8, ARL4D, BAHD1, SAMD14, CDT1, CDC6, ZMYND19, SLC1A1, CDS2, UBE2G1, SLC25A14, MOCOS, CDKN2A, PPP4R4, AP3M1, SMNDC1, FRAT1, SMARCD1, PNPLA7, MBD2, ATP7B, SRSF6, INSYN1, SLC27A4, ZKSCAN2, ZNF671, IQSEC3, ACOT8, UBE2Z, DOLK, ZNF317, GID4, SCN2B, GALNT9, ASB16, GABPB1, KIRREL2, CILP, MTFMT, TJP3, STRN3, PTPRO, LIN7A, MBD1, BOLA2, RNPS1, CHAMP1, NOVA1, SPRYD4, HEATR3, ASNS, NBEA, PTER, ZNF570, RFPL2, QPCTL, KREMEN1, CDKL5, CADM1, FXR2, FRMPD3, DACT3, SLC16A8, TOX4, PLEKHA5, PLEKHD1, UBXN8, TTC9B, MSANTD4, QTGAL, PNMA1, ELOVL3, ATP6V0D1, SND1, SRPK2, KPTN, AKAP8, RANGAP1, RDH11, TBKBP1, MROH1, CALY, SORL1, GRIN2A, MMS19, TUNAR, SUGT1, AP3D1, IMPA1, PARG, ATP1A3, RNF41, TOMM40, HAP1, USP31, CATSPERZ, CCDC120, SULT1A2, USP12, PRR19, WNK3, MCF2, PTPRT, GDAP1, KRABD3, ADCY9, RAC3, LRRC4C, OLFM1, ALG1, UPB1, GSS, ASPG, CALM1, LSM12, NGB, PCDH19, ACACA, NIPA2, NEIL2, C15orf61, FKBP4, ZNF169, ADAM11, TTLL1, SMC2, SERGEF, FGD1, MFSD12, PARPBP, UBE3B, CRTC1, ELP3, AFG3L2, BCAT1, NOTUM, PPP6R1, PTPRN2, TGM1, IQSEC2, NMRK1, ADRA2A, FLT3, RTL8C, TEDC2, JPH3, ZW10, PLD6
Column: elife-70779-fig8-data2.xlsx-Raw_enrichment_results-Unnamed_23
Caption: of the adjusted p-value of each term. See also Figure 8—source data 1 and **Figure 8—source data 2**  Enrichment results of the genes in the consensus module (colored ‘turquoise’)

Paper: PMC9005191 (part 2 of 167)
